Paper: PMC3466133
Source: Rummagene, which extracts columns of genes from supplementary tables. Genes are given as human symbols even where the study used another organism, and not in the table's order.

Column: 1559-0275-9-9.nxml--Protein
Caption: 85.9% of total variance were extracted (RPC1, the first rotated principle component, accounted for **4**)  Protein biomarker variable loadings on the four rotated principal components1433FNFLA2MG1433BRTN4CNTN1AMD1433GCAD13AACTNRCAMKLK6VGFMOGPEDFA4APOESODCOSTPSAMPTAUNFHNFMKLKB1AGRINMY15B
Genes (17): AGRN AMD1 APOE CNTN1 KLK6 KLKB1 MAPT MOG NEFH NEFL NEFM NRCAM RTN4 SERPINA3 SERPINF1 VGF XPNPEP1
